Paper: PMC6827221 (part 1 of 2)
Gene lists read by software from the paper's tables and supplementary files (Rummagene). Names were converted to human gene symbols, whatever the organism studied; row order is not kept.

Column: 13059_2019_1840_MOESM7_ESM.xls-outlier3_gene_sample_pairs_by_e-GeneID
Caption: found 555 individual-gene outlier pairs from 529 unique genes (Fig. 2b and Additional file **7**)  Additional file 7 Summary statistics for age-trajectory outliers
Genes (410): AKAP6 ALKBH5 CD69 ARB2A ABCG1 ZNF513 CASP8 ADA2 KLHL9 PTEN LRRC36 ACO2 CD72 OLFM2 ANPEP CHST15 SERPINE2 LCK ANKH H1-2 B3GALNT1 YWHAB GID8 CBLN3 LHFPL3 TAMALIN SCML4 LY86 DNAI2 RDH11 ITK ZRANB1 UBP1 NR1H2 HSD17B6 ICAM5 NPDC1 SYF2 NDUFA6 CST7 HCK SLC17A9 GABPB2 TLK1 RPL31 LPCAT2 ELAPOR2 CCDC174 EPS8L1 DCAF4L1 CLEC4F FRMD6 SIGLEC9 ANKDD1B SHC1 CYRIB MANBA FBXL4 PIK3AP1 WASL NCOA7 HIPK2 UBE2B DCLRE1A STAT1 KAT2B CNPPD1 STAT4 SHROOM1 ARCN1 SLAIN1 MAGEF1 IL16 MAPK14 FAM117A TAX1BP1 CR2 RTP5 ZNF239 ZNF540 FBLN2 LRRC25 SERPINA1 DSC2 PTPN4 WDR26 MBD5 FLOT1 RNF145 RYBP ACTG1 TCTN1 AHRR SHD FAM20B MLIP NBAS SHE MAP1S SLC14A1 CDK12 PRDX5 TMEM17 ITGB6 DPCD NLRC4 P4HB DNAJC1 TIMP2 SIDT2 PHF3 FTCD BIRC2 EPB41 CYP3A43 LGI2 EIF4G3 PRKAG3 CARD9 HGS CD19 KCNAB3 ASAH1 C19orf38 TBC1D15 HNMT DAD1 ZC3H3 BPGM GALNTL6 MACO1 GRK3 TFR2 STRAP PITHD1 FABP3 SPPL3 TMEM220 DCUN1D1 GALNT5 DLEU7 FGD4 SGK3 LNPEP SIPA1 CD96 METTL9 FBXL16 ATOSA ACAP1 DYNLT1 UNC119B PKP4 RPS6KA1 TFDP1 TTC32 GADD45A SAXO2 ZNF471 SOCS3 AJAP1 ERFE TMEM170B DPYSL4 PAX5 ANLN GTF2B MELK NAIP LTBR MAP3K1 IFI27 MFSD8 MTARC2 DPF1 SLC7A6 SNX3 PALD1 SEMA6B PGF SPDYC ALPL RMI2 RPS23 EIF4A2 TMEM176A ENPP3 USP12 TGOLN2 FOXO3 THEM5 GBF1 RNMT DET1 IRF7 MACROD2 NUDT4 GFUS SLC52A2 C1orf146 ANKRD55 VARS2 SEC22A SYPL1 COPB1 COG3 BCAS4 CTSE TMEM9 VPS16 TMEM70 PMEPA1 TMEM183A CRKL CAMKK2 NT5DC1 CD320 MYL5 SH3BGRL2 TUG1 KRT79 RAF1 HK1 PABPC3 GPR83 ACVR2A RIOK3 DTX1 AGPAT2 COL13A1 SS18 UBE2H ZMIZ2 PSME4 HK3 SDE2 RBFOX2 NPC2 UGCG CACNA1D PCM1 DCK HS2ST1 OR2L13 SEC24B CCDC3 NEXN TMEM87A SLCO5A1 L3MBTL3 TTBK2 SMURF2 ANKRD30BL HMGN4 RMND5A SPARC ANKFY1 ZNF281 ADD1 SYTL2 CTTN IDO2 LPIN2 EFHC1 GNA13 CRAMP1 GTF2H2 NFAM1 ENDOD1 BTNL9 CELA2B TSSK3 VWCE PRAM1 TNFRSF1B RAD52 NAPEPLD CD22 MBLAC2 BAIAP2 BFAR FHL2 TSG101 C9orf40 RAD54B TSNARE1 SEC61B PGLYRP2 CNDP1 PNPLA2 FSIP1 PILRA PIP4K2A XRN1 TPRG1L LAMP5 LRP1 VAV2 CDIPT BICD2 KNDC1 RAB2B NRG1 PACS1 KCNH4 MTMR11 TAGLN RGS10 UBE4A TIFAB GTF2A2 DPM1 SP4 DYNC1H1 PRKCH BTBD3 PTCRA KIF2A FILIP1 PRKCQ ADGRD1 WDR37 BST2 ZKSCAN3 EPAS1 TTC7A MAPK8IP2 TERF2IP DZIP3 UBE3A EXOSC10 NET1 BICC1 ANP32B TNFRSF18 WNK1 CD33 HAPLN3 CEBPG BRMS1 PTTG1 SLC24A1 FOXP4 LILRB5 WRAP53 CAVIN2 TTC39C CYBRD1 NAA30 YOD1 DAP SLC7A7 LRP10 GORASP2 RAD23A GFI1 B4GALT7 PDIA6 TUBG2 ALKBH1 GRK5 SKAP2 CTBP2 SIRPB2 PKIA NETO1 UBL5 PEBP4 PCDH9 RAP1GAP2 CYRIA EIF1B MCTP1 CCDC116 APBB3 RFX7 TOP1MT ARL5B MCM7 COQ7 STXBP2 SLC22A15 P2RX1 RAP1GAP ISCA1 UBQLN1 ZCCHC14 DMKN ADSS2 MIEF2 ENO2 RAB18 MS4A6E RFLNA TMEM245 TMEM168 CRBN WBP2 MS4A1 ZNF398 ENO4 PLCG1 POMK ECRG4 FAM241A SAMD12 LOXHD1 AP5B1 GRAP2 NECTIN1

Column: 13059_2019_1840_MOESM8_ESM.xls-eGenes70-Ensembl_gene_id
Caption: in each age group using linear regression models (“Materials and methods” section; Additional file **8**)  Additional file 8 Summary statistics for the eQTL analyses at each age
Genes (989): CWF19L1 MYBPC3 CEP104 CHMP4B HLA-DQA2 EXTL2 SPSB2 FCRL5 SPTBN5 GOT2 ECM1 NDUFA10 MYH11 DGCR6 ZNF600 GGTA1 STX4 LSP1 PLEKHH2 DIP2A FAM228B REELD1 TTC3 ACP2 XBP1 ETFA ACSF2 RPL9 SPAG7 PIGQ ALKBH1 TMTC1 C1QL3 CELA1 CCDC154 C1orf174 GPR180 CHI3L2 ARRDC4 DRICH1 CIB1 DPY19L2 PM20D1 NTPCR KCNIP1 NRG1 SLC26A5 EMC2 PPIL3 ATG4B TUBB2A ARL16 IMP4 ABCA7 PLA2G4C CTC1 UGGT2 SACK1A LGALS9 POC5 RTL6 RGPD8 SLC44A5 CDC7 NAPRT IMMT OVGP1 SHMT1 HLA-DQA1 TAC4 SAAL1 VWDE FHL3 TOP1MT CRELD2 SLC22A31 EFHB GRIK4 LIPN RNF182 ING5 VXN DHX34 INTS5 NMRK1 PPFIA4 SPDL1 SLC13A4 CCSAP QRSL1 UBE2Z POU6F1 PGF OR13A1 GAA EXOC3 NLRP2 CHCHD2 POLR1D WDR97 NAGA ZNF333 MAN2C1 POLI TYMS SETD9 RPS9 SMIM1 GET1 AP1M1 C20orf96 GPD2 MAP3K3 C1GALT1 CCSER2 ORM1 FAM117B SIRAL1 SPATA20 NTSR1 AMDHD1 SYT9 PITPNA DLEU7 KRT1 MGMT ZNF304 LIPA MAPDA PRXL2A APTX L3HYPDH SERPINF2 KANK1 KHK NBEAL2 LOXHD1 PTPA TMEM220 MDGA1 RIC8A HDLBP INF2 ARPIN-AP3S2 PDE5A B3GALT6 MLH3 NOL6 ZNF266 ZFYVE19 GRIN3B XNDC1N S100A13 DBF4B PKIA CENPU LTBP1 MRPL54 PRUNE2 SENP7 NCLN NOM1 IL17RB ZNF100 LDLRAP1 ATP23 PSPH MCC CSGALNACT2 ETFDH C4BPA CCM2 RBM6 MRPL18 ZNHIT6 METTL2B FTSJ3 IVD NADSYN1 DDX31 A4GALT SLC22A4 TBC1D16 RPL22L1 KLKB1 SCAPER CACNB2 PDCD6IP TXNDC15 SULT1A2 JUP GTPBP10 FOXN2 PZP TMEM51 DEGS1 CCDC57 TNNT1 RIN1 ADISSP KIAA0753 TTC19 DOK6 CYBC1 CEP63 BBS2 ULK4 CABP1 ACO1 ARIH2 HRK TMEM176B ACSL5 NLN PPP1R16A OSCAR PARD3B CLEC4F TAF1B NSA2 PCGF3 S100P ANAPC13 SSC4D SH3YL1 PRMT6 MAP3K11 SLC11A1 LAMC1 KIF1B SPRYD4 HSF2 SURF6 RNASET2 RCVRN SLX9 KLHDC4 HTR6 SAYSD1 WFIKKN1 DOK2 SYNM DNAJC15 LIAT1 YWHAB TAFA1 NEO1 CPLX2 ORMDL3 OSGEP ABO SMTNL1 ZDHHC21 ACO2 WDR6 KNSTRN MINK1 INPP1 MED22 ARL17A NBPF3 BDH2 LRGUK RBIS TMEM184A MPPE1 EBPL NUP107 ALG1L2 PTGR3 CMTM8 PLCL1 TBC1D9B RABGGTB ANKMY1 ITIH2 NSUN6 MPHOSPH6 SPIRE2 HLA-C RPL36AL ALDH8A1 QDPR CD160 GLIPR1L2 RNPEP ETV7 ERP27 PHLPP2 POLM AAMDC SNAP29 RAC1 TOP3A ITCH XRCC3 MMUT DDX59 DPH1 KLHL30 NDUFAF5 HLA-DMA MRFAP1L2 TJP2 SLC36A1 GSTM4 SLC20A1 CPNE1 LBX2 NSUN4 S100B JAZF1 EPM2A PSD4 SIRPB2 TM2D2 C9orf78 BTN3A1 ABHD11 ZNF761 TDRKH HDDC2 NINJ1 LYZ IL7 TRIM66 CLEC12B CDRT15 ABCC2 ZNF143 COLGALT2 YEATS4 CPA5 RIF1 FAM194C LARS1 DDX55 FCN1 ECI2 CKAP2 ANGEL2 PICK1 TOMM7 LCLAT1 CCDC40 PDZK1IP1 ADK GCNT2 UNC5B L3MBTL3 CYP4V2 SIDT2 GRHPR PEX6 MT1E LRRC61 METTL27 CTSH NMI SLC18A1 NDUFAF8 STX2 ANKRD42 MYH7B DAB1 TRMO TRIM24 SYCP2L SLC41A1 FLYWCH1 SPG7 XKR9 TTC39B ADAMTS13 UCP2 SCCPDH RBM43 ANKH GTF2H1 ZFP90 HPSE DGKQ TMEM63B PDGFB SEC31B CCZ1 LPIN1 MTMR3 NSFL1C CC2D2A C3AR1 TAF1C NQO2 RBL2 HEBP2 MMEL1 INTS10 RUFY1 PDXDC1 RAD51C DHX32 NAGK ERCC3 MGRN1 LRATD2 STYXL1 TMC8 KLF2 ZNF83 CCS TMTC4 PKD2L2 PDZD8 KHNYN CEP192 LRMDA MRPL39 IGFLR1 LGALS2 DDX5 CLCN7 TTC9C FOXRED2 ACCS MRPS10 PIGN ELMO3 DENND10 FADS2 ASNSD1 DEPDC7 CD55 XPNPEP3 SNX25 AFAP1 DCLK2 GATM CCDC77 SFT2D1 XCL1 PASK RNASEH2B COL5A3 NXPE3 SLC18B1 H2BC5 MARCO NDUFA12 SNX19 TMEM273 PCNX1 MAPK8 UTP25 NT5C3B RPH3A SLC35F3 IRF5 P2RX4 PTTG1IP ZBTB1 ZNF215 FREM3 ZNF79 C1orf115 CLCN1 KIF16B FOLR3 LYSMD4 EXOSC6 SERAC1 CENPK H3-5 SLC22A5 IL12RB1 MSH2 SKIC2 CYP4F12 FGFR1 DAGLB ATP6V1E2 SAMM50 KRABD5 ZSWIM7 KCNK17 BTNL8 OSCP1 CCHCR1 PPM1M LIMK1 OSER1 TSPAN3 PPIE COL26A1 ACP6 EFCAB13 CLEC12A PEAK1 MYO16 HSD17B13 GALNT6 NUDT2 NFXL1 ROBO3 P2RX1 RAPGEF3 GBP3 GATAD2A MANEA SCGB3A1 SPDYE5 STMN3 PF4V1 MYLK4 UBC PCYOX1L DCAF4 B3GALNT2 MEST DDX11 GYG1 VNN1 MCM8 VPS28 CAPN12 CNRIP1 CCDC146 PADI2 STOX1 NPIPA5 HLA-DOB TUFM QRICH1 GAS6 NEBL TAMM41 HIP1 TAB1 PRKD3 GTF2H2 AGAP6 HLA-DRB5 CCT8 C1QTNF4 UPF3A CCDC167 SLC12A1 ZNF391 ELMOD3 DUS2 CLN8 HLA-DRB1 RBPMS2 SMG5 WASHC2A MMP2 APOBEC3B DYNLT5 PDZRN3 ALS2 PDE8B ARFIP1 MFN2 ECHDC3 DSP SPMIP2 ITGB7 MAPK8IP1 TPRA1 CEACAM21 NUP85 ZNF718 MED15 INO80E MUC4 SCFD1 TMEM9 TMC4 GCDH CRIM1 ABRACL ARHGEF17 CASP8 SEPTIN2 SPDYC ZNF429 ABCF2 NT5DC3 TMEM176A FAM3B SFXN2 UNC45B CCDC125 RPS6KA4 TSNARE1 PLTP GCAT TMEM41B HUS1 TBKBP1 SLC2A14 FAN1 CRAT IGHMBP2 IQCN KISS1R POFUT3 MAPK3 DLG5 HOXB2 PROZ SMAD5 TIMM10 PPIL2 CDK10 SCRN2 PLCH2 ATP5IF1 SPATC1L WASHC1 CDA ATP1A4 ZNF589 PSTPIP1 SEC13 CNIH4 CAST TMEM121 ACOT4 TMEM50A SYNGR1 PPA1 PTPRN CPSF1 AOAH SNX20 F2RL1 LSM7 ATAD5 CDK5R1 PLAC9 TACSTD2 FEZ2 ALDH3A2 RALGAPA1 RBM44 LY86 PPP5C PGM5 DDX51 MS4A14 IL4 PNRC2 YIPF5 AFG2B NSG1 VPS53 LTB4R IFT88 FBXO2 RCCD1 ARPC5 CYBRD1 BRI3 CMBL LSG1 CCDC82 RPS18 RPL12 ZNF490 CTSG DCXR SVBP CRYZ ELP2 RAB5A VARS2 ADORA2B LRRC27 TBCK MAP6D1 ADAMTS6 NDST1 ZNG1B PYGB UPB1 OLIG1 ITGAX ZNF7 DCTN5 NOL8 CDC16 NPIPB2 SEC61A2 ERN1 HEATR3 ARPC2 CBLN3 GGCX GSTA1 TSPAN16 SNX11 TUBB6 TAGLN PAM XRCC2 TENM4 CCZ1B AFF4 PSMB7 SIGLEC12 FMN1 LRPAP1 MXRA7 PPP2R5A B4GALNT3 GCC2 THEMIS2 MROH6 BEGAIN PLAAT3 IQCB1 ENGASE BTNL9 UPK3A USP53 DRC8 ARHGEF7 LONP1 XCL2 FBN2 PGAM1 APIP CLEC18A ITGB3BP MRE11 MRPL48 GRAMD4 UTRN CUBN ZNF257 FBXW8 FANCA GPX4 ALDH16A1 IQGAP1 ANPEP ENC1 TRPC3 SLC12A7 DRAM2 ERICH1 ADAM10 HSPG2 UBA7 PIK3R4 TMEM230 COG6 NPHP4 NCAPG2 SMDT1 CTSW GPRC5C PLAGL1 ATG10 FARP2 SCGB1A1 PGGHG SHTN1 FN3K OIP5 NECTIN2 MCOLN2 ZNF254 ADPRH CLDN15 ZNF195 NAPG GSDMB MANBA ACTR5 IFT74 C5orf58 ZNF786 H6PD ZC3H3 MYOM2 TXNRD2 GYPE MYBL2 VWF LMTK1 ARHGEF19 SRP72 LYRM4 TRIM37 ANAPC4 FAS SLC5A11 SLC71A2 SEC14L5 SMARCE1 TREML4 CAMLG ZNF320 PXK BRD7 BIN1 LRRC23 CD53 ZC3H12C C5 SUSD1 BCAT1 POLR1B ENO4 HMGN4 SEMA4A ULK3 FBXO3 KLC1 TMEM150C ABCC5 MFGE8 ANKRD35 ZNF717 BLTP3A ATOH8 LRRC32 RBMS2 ARHGAP11A COQ5 ERAP1 H1-0 SLC5A6 TAS1R3 RIPK1 SULF2 ZNF502 SCD5 UVSSA INPP5B LGALS9B NIPAL2 NEIL2 NFE2L3 MAN1A2 MYO5A AHI1 TC2N RPL8 CISD1 RAP1GAP CCDC7 VPS9D1 NARF IFT38 SPRN BTBD10 ADAT1 C1QA RCBTB1 XRRA1 PADI4 SLC66A2 LY6G5C HEPHL1 AKAP10 NSUN2 FDFT1 AGA ST6GALNAC6 GSN TRAF3IP3 MTMR10 NEB MILR1 URB1 NAAA TPM2 LRRFIP2 RSPH10B2 RPA2 SAXO2 PRR4 REEP1 EIF2AK4 PLEKHG5 PPWD1 DDO MED16 ASNS MASTL SEMA4D PAQR6 MEI1 COG5 NT5DC2 FBLN5 GLMP ARL17B BAK1 PARP8 GSDMA RPS26 LIPC TYW2 SYNE3 ABCD3 POLD3 PSMD13 HDHD3 PPHLN1 LRRC8B TAPBPL PLEKHD1 KRI1 GNPDA2 LAP3 KANSL1 MRPL21 SUOX VASH1 APOLD1 RAD9B NPTXR MRPL10 NDUFS5 GNMT CTSK ARHGAP33 BTN3A2 HPCAL4 DNAAF5 MYCBPAP BMERB1 CASQ1 CD151 AMH KCNMA1 HLA-DQB1 NPHP3 GPD1L SLC25A13 CLHC1 TMEM144 GNAS FIGNL1 YWHAZ PGAP6 IRF6 SIRAL2 VAV3 TBC1D2 MICALL2 LRRC57 MZT2A PIGP INTS1 PSEN1 PRKD2 MEFV ZP3 GALC CRHR2 TRIM23 CEP78 GFRA2 PRMT2 LILRB2 NUDT12 IFT25 SFXN4 AMT ZNF334 SLC1A3 DNAAF11 AKIP1 UBASH3A RSU1 FASTKD1 COPG2 ARL14EP ANKK1 WNT11 C6orf62 ECHDC2 LINS1 NOP10 HLA-DQB2

Column: 13059_2019_1840_MOESM8_ESM.xls-eGenes70-HGNC_symbol
Caption: in each age group using linear regression models (“Materials and methods” section; Additional file **8**)  Additional file 8 Summary statistics for the eQTL analyses at each age
Genes (991): ATG4B GNPDA2 DAB1 GLIPR1L2 INPP1 IFT38 PIK3R4 HEATR3 SMDT1 CIB1 ARFIP1 KCNIP1 TC2N MEST SAXO2 SNX25 TUBB2A PPFIA4 SURF6 KRI1 IVD CRELD2 DGCR6 CCDC57 CBLN3 ARL16 FAM3B ALDH8A1 SVBP ELP2 EXOSC6 CD53 TYMS KCNK17 VPS28 COG5 GGCX ZBTB1 CYBRD1 MEI1 KHK PLAGL1 SPSB2 INPP5B LYZ ECM1 FGFR1 ENC1 SULT1A2 SRP72 SPDYE5 CCSER2 PLEKHD1 RPL22L1 CCT8 GOT2 GAS6 ATP5IF1 PPM1M C9orf78 MAPK3 OLIG1 NAGK AKIP1 NAPG ANGEL2 ECI2 CCDC7 TAS1R3 CEP78 EFHB COLGALT2 MS4A14 FCRL5 MDGA1 ADORA2B RCBTB1 MFN2 DRC8 IQCB1 RIC8A DDX31 ZNF7 HDLBP TRMO PROZ RPL12 CRHR2 ALG1L2 YEATS4 DDO LRPAP1 CCM2 CELA1 DDX55 NAAA CEP104 VPS9D1 RNASEH2B HLA-DOB PPP5C PRKD2 ARHGAP11A ADAMTS6 MROH6 PPHLN1 RTL6 SLC2A14 DCAF4 S100A13 RALGAPA1 PRUNE2 CHCHD2 FHL3 FBXW8 NBPF3 CHN2 ZNF83 MRPL39 SUOX RPS18 HSD17B13 VWDE YIPF5 MRFAP1L2 SIRPB2 ALDH3A2 PSPH ITGB7 DPY19L2 GNMT BTN3A2 HSPG2 SLC5A11 SEMA4D ZNF215 TBC1D2 TBKBP1 FLYWCH1 PASK CCHCR1 KLHL30 NARF CDC7 KHNYN MAN2C1 MYBL2 NPHP3 JAZF1 BTNL8 ZC3H12C UBE2Z DDX5 CTC1 AKAP10 PPP2R5A PDE5A GCC2 STOX1 SMTNL1 TAF1B C5 NDUFS5 UPF3A HLA-DQB1 NINJ1 KLF2 SLC12A7 ZNF490 ARRDC4 NT5C3B SCAPER FMN1 DDX11 LBX2 IL12RB1 LRMDA ULK4 ENO4 LRRC32 CLEC12A TRIM24 TAC4 SYNE3 VNN1 FBLN5 SFXN4 TMEM50A PARP8 CLEC12B BCAT1 MYCBPAP RCVRN STMN3 GRIN3B NT5DC2 PARD3B ABCA7 PNRC2 TMEM51 LIPA GYPE SLC18B1 LINS1 C1QTNF4 HEBP2 ARHGEF7 TENM4 L3MBTL3 PRMT6 SNX19 SACK1A ORMDL3 CMBL QDPR ACP2 ADAT1 MAPK8 VWF RNPEP TBCK SSC4D ZNF304 HLA-DRB5 RNF182 NDST1 COL26A1 FAN1 PITPNA PM20D1 LSP1 ZSWIM7 CDA CCSAP MAP6D1 NPIPB2 EXOC3 NOL8 TOP1MT DOK6 NDUFAF5 GPX4 ITCH OIP5 AHI1 FANCA TSNARE1 PEX6 SFT2D1 IQGAP1 MICALL2 ATP1A4 PHLPP2 KCNMA1 LY86 MED16 ABO CD151 MAP3K3 VASH1 DRAM2 GNAS TMEM150C TUFM PSD4 DRICH1 SLC22A5 PDXDC1 GPR180 ACSF2 H3-5 SEC31B AGAP6 ZNF761 ABHD11 ZNF334 GYG1 UVSSA SLC20A1 PDZRN3 HLA-DRB1 ANKH ARL17A XRCC3 HDDC2 SPRYD4 ADAM10 RUFY1 KNSTRN CHI3L2 SNX11 SLC22A31 GCDH GTPBP10 PRR4 LOXHD1 DEPDC7 GSTA1 TOMM7 MANEA ULK3 MYO16 SIGLEC12 DCXR TPRA1 MANBA DHX34 PEAK1 SULF2 CDRT15 IGFLR1 MT1E TSPAN3 ZNF79 EBPL ABCC5 CEACAM21 POLD3 ETV7 LDLRAP1 PF4V1 AP1M1 LIMK1 MPHOSPH6 TREML4 C1orf174 TMEM63B NUP85 PLA2G4C LARS1 ERICH1 KISS1R CCS TMTC1 CTSW ATAD5 NCAPG2 DDX51 CPA5 TMEM220 ING5 CLEC18A ABCD3 ARPC2 DCTN5 TTC9C TAPBPL MEFV GRIK4 ARHGEF19 PIGP NTPCR CYBC1 P2RX4 ACOT4 MGMT OSGEP S100P RAC1 TXNDC15 H6PD NPTXR WDR97 CKAP2 ANKRD35 EXTL2 ERAP1 TMEM273 TMEM9 VAV3 TJP2 CCZ1 ADPRH PYGB NOP10 SLC13A4 ASNS CLN8 NEIL2 LAMC1 ADISSP PRKD3 HSF2 RAD51C PLAAT3 CASQ1 NQO2 EIF2AK4 MSH2 SLC25A13 ADK ATG10 LY6G5C BRI3 ZC3H3 GAA LRRFIP2 HDHD3 ECHDC2 ZNF266 TRIM23 RIN1 LGALS9 CRIM1 NT5DC3 ZNG1B POLR1B FBXO3 KLC1 MRPL10 PKIA UCP2 SYNM GSTM4 INTS10 SYT9 SPIRE2 SEC14L5 NSFL1C MZT2A BTN3A1 TMEM121 LPIN1 SERAC1 C20orf96 NOL6 LGALS9B NBEAL2 OR13A1 TUBB6 WNT11 UNC5B COQ5 MAPDA MRPL21 FBN2 SLC71A2 NIPAL2 HRK SERPINF2 MCM8 SNAP29 IFT88 ADAMTS13 FOXN2 GLMP CPNE1 SLC18A1 LTBP1 MASTL CLCN7 MXRA7 SLC66A2 PSTPIP1 ZNF100 PSMD13 PGM5 BRD7 RPS9 UNC45B TRPC3 HPSE MCOLN2 CCDC125 INTS5 PIGQ LIAT1 LRRC61 GSDMB NEO1 DNAJC15 ANPEP ITGAX TRIM66 TRAF3IP3 MRE11 LYRM4 SPDYC WASHC1 MYOM2 ACP6 PGAM1 OSCAR ZNHIT6 METTL2B RPS6KA4 SEMA4A IQCN UGGT2 DDX59 PZP COL5A3 CTSH RPS26 NPHP4 XPNPEP3 TM2D2 ZNF600 DENND10 GALNT6 DHX32 NECTIN2 H2BC5 TNNT1 ACCS TAF1C GSN PGAP6 OSER1 SAAL1 CYP4F12 SAMM50 LIPC GCNT2 SEC61A2 SCCPDH YWHAZ TSPAN16 PTPRN DBF4B SLC36A1 GATM ANAPC13 SLC26A5 FN3K GATAD2A HUS1 MED15 CEP192 MYO5A NUDT12 PCNX1 A4GALT ITGB3BP CDK5R1 DLG5 CCDC82 KLHDC4 MMP2 PGGHG KIAA0753 USP53 MCC ARIH2 PDZK1IP1 ZNF786 PDGFB ACO2 XCL2 CCDC40 PKD2L2 HPCAL4 BEGAIN POFUT3 NPIPA5 SCGB1A1 NSUN4 CPLX2 H1-0 EMC2 SPAG7 FBXO2 SLC44A5 CYP2B6 SCD5 FTSJ3 ZFYVE19 TYW2 FDFT1 ZNF195 RSPH10B2 ACO1 TMEM176A RPL8 GPD1L TMC4 TTC19 CPSF1 MRPL18 GSDMA CLHC1 HLA-DQA2 SMIM1 UTRN MAP3K11 LONP1 ZNF718 BTBD10 VARS2 POU6F1 L3HYPDH ZNF320 CSGALNACT2 CABP1 LSM7 KANSL1 SIRAL1 GPRC5C AFAP1 CRAT NSUN2 REEP1 CEP63 HLA-DQA1 ELMO3 BDH2 GRAMD4 TBC1D9B RBM44 TTC39B ERN1 NAGA TMEM144 FAM117B C3AR1 MYH11 DLEU7 LILRB2 PLCL1 C1QA MINK1 CUBN PAQR6 GBP3 ABCC2 DEGS1 SLC12A1 LRGUK NCLN CMTM8 C1orf115 BTNL9 PLAC9 RPH3A TAMM41 MRPL48 NDUFAF8 IFT74 HMGN4 PDE8B MPPE1 XBP1 RNASET2 NSUN6 MYH7B STX2 RABGGTB SH3YL1 TAGLN CYP4V2 RPL9 BAK1 AAMDC COG6 CHMP4B ZFP90 GET1 PPP1R16A UBA7 NEBL APTX MMUT PADI4 NAPRT ARL17B DYNLT5 PDCD6IP SMG5 NLRP2 SENP7 CAST FAS B3GALT6 POC5 NUP107 ELMOD3 AFG2B SCGB3A1 QRSL1 RCCD1 XNDC1N VPS53 ZNF257 SPMIP2 APOLD1 TAFA1 CNIH4 PDZD8 SPATA20 C4BPA PRMT2 BLTP3A PIGN LRRC27 TACSTD2 METTL27 SLC22A4 NOM1 CWF19L1 DNAAF5 PPIL3 MLH3 NFXL1 MILR1 DAGLB ASNSD1 UPB1 ARL14EP KLKB1 RPL36AL IMMT CNRIP1 ZNF717 MFGE8 TMEM184A SIDT2 POLR1D OSCP1 ALDH16A1 TPM2 C6orf62 C1QL3 AOAH SIRAL2 HLA-DMA ARPC5 SLC1A3 GGTA1 B3GALNT2 MRPL54 ST6GALNAC6 STX4 PRXL2A POLI BIN1 ABCF2 COPG2 NLN ITIH2 CCDC77 PLTP NMI NDUFA12 WFIKKN1 CAPN12 SPG7 MYLK4 DSP PCGF3 CDK10 MAPK8IP1 SLC11A1 UBASH3A SPDL1 LSG1 ZNF502 SCRN2 PSMB7 FAM228B PADI2 OVGP1 CLEC4F HEPHL1 XRRA1 RAD9B HLA-DQB2 CASP8 MUC4 MGRN1 C1GALT1 ROBO3 KRT1 XCL1 IL7 CD160 AGA SLX9 NRG1 HLA-C DGKQ TBCE ZNF391 IFT25 ACSL5 TMEM176B ANKMY1 ZNF254 IRF5 RAP1GAP LMTK1 NXPE3 FOXRED2 NDUFA10 GTF2H2 ATP23 ALKBH1 IL4 FOLR3 INTS1 F2RL1 DCLK2 ZNF589 SPATC1L SEC13 ZNF333 HOXB2 PPIL2 SYCP2L AMH MTMR3 IMP4 DUS2 VXN APIP SMARCE1 GCAT TOP3A XRCC2 PPA1 MED22 TBC1D16 CCDC154 FADS2 CC2D2A ABRACL SYNGR1 TTC3 LIPN REELD1 SNX20 RBM6 GRHPR SUSD1 FAM194C HTR6 PPIE TMEM41B TMTC4 ARHGEF17 DNAAF11 CENPU CTSK KIF1B AMT RBIS NFE2L3 ANKRD42 FIGNL1 MRPS10 ARPIN-AP3S2 LAP3 SKIC2 PTTG1IP ATOH8 TXNRD2 JUP MYBPC3 ZDHHC21 INF2 FEZ2 ETFDH HIP1 ATP6V1E2 TMC8 C5orf58 ACTR5 NADSYN1 SHMT1 ALS2 RPA2 TDRKH DIP2A POLM EPM2A TAB1 WDR6 PSEN1 ECHDC3 IRF6 SETD9 SHTN1 THEMIS2 P2RX1 DPH1 LTB4R QRICH1 ZNF429 MAN1A2 PLCH2 FREM3 SLC35F3 LRATD2 B4GALNT3 CISD1 APOBEC3B PLEKHG5 SFXN2 TRIM37 PCYOX1L CCZ1B UPK3A BBS2 RIPK1 CCDC146 PGF IL17RB PPWD1 NUDT2 FASTKD1 KIF16B SAYSD1 MTMR10 ORM1 SPRN NMRK1 GFRA2 LGALS2 RAB5A SMAD5 NEB MARCO S100B RGPD8 ERCC3 RSU1 CACNB2 UBC ZNF143 DOK2 GPD2 LRRC8B AMDHD1 CTSG YWHAB LRRC23 PTGR3 FARP2 ARHGAP33 ETFA PXK RBMS2 XKR9 CDC16 RBL2 PICK1 INO80E LRRC57 LCLAT1 RAPGEF3 STYXL1 PTPA RBM43 KRABD5 UTP25 KANK1 CAMLG PLEKHH2 RIF1 NTSR1 ENGASE SLC41A1 URB1 WASHC2A ZP3 GALC TIMM10 ANKK1 RBPMS2 CCDC167 CENPK GTF2H1 SLC5A6 AFF4 LYSMD4 SPTBN5 NSG1 CD55 IGHMBP2 CLCN1 BMERB1 CLDN15 MMEL1 CRYZ NSA2 SCFD1 PAM TMEM230 FCN1 ERP27 ANAPC4 EFCAB13

Column: 13059_2019_1840_MOESM8_ESM.xls-eGenes80-Ensembl_gene_id
Caption: in each age group using linear regression models (“Materials and methods” section; Additional file **8**)  Additional file 8 Summary statistics for the eQTL analyses at each age
Genes (938): PLEKHG5 NOM1 CPA5 HDLBP VPS9D1 STYXL1 MT2A RPSA B3GALNT2 DDX11 ING5 TMTC1 CLEC4F CEP63 TUFM ZNF215 PPFIA4 HLA-DMA ANXA11 GPR137B TMEM176A SRSF10 SYCP2L SF3B2 ELP2 AHI1 NT5DC2 TMEM176B PSMD13 MASTL TMEM230 GSTM4 ECT2L RAD51C POC5 TACSTD2 CMTM8 SLC13A4 ELMO3 FREM3 CC2D2A C3AR1 NDUFA12 CPNE1 H2BC5 EXTL2 MRPL54 ALDH16A1 VPS11 DPP9 EBPL PGAP6 FARP1 WDR88 DAGLB SERAC1 SPRYD4 PPIL3 MGRN1 SLC68A1 LYSMD4 MANBA RGPD8 L3HYPDH FLVCR1 EFCAB13 ANKRD28 LSM7 TOMM7 XKR9 CBLN3 MROH6 CENPK CELA1 ADAMTS6 MRPS10 DPY19L2 URB1 MAST4 RPH3A ECHDC2 ARHGAP33 ABCA7 SLC35F3 AMT WDR97 TMEM121 SERPINF2 TMEM266 STMN3 UBE2D1 POFUT3 NSFL1C RECQL PPWD1 ARFIP1 FBRSL1 SUOX LRRC57 ACTMAP SNX20 CPLX2 GATM OSER1 ZNF100 CDK5R1 CPSF1 PDZK1IP1 PPP2R3A RNPEP ABTB3 RERE HOXB2 DRAM2 DIP2A MYH7B LIAT1 SMDT1 ALG1L2 NOD2 INPP1 ECHDC3 SRA1 RALGAPA1 NAGK ZNF276 ACCS SLC5A6 PSD4 NPIPA5 CWF19L2 ARHGAP11A LDLRAP1 WDR6 SKP1 TTC19 ARPC5 PASK ODAPH CCDC82 TTC39B NCKIPSD ERAP1 IMMT GINM1 PARP8 PCYOX1L H3-5 PLCL1 OR13A1 ALDOB GLMP LONP1 RPS6KL1 YEATS4 ROGDI GAS6 RAB5A BET1 TMEM9 NDUFA10 UBXN2A ZNF589 TAMM41 CABP1 SYNM TAF1B TMEM63B UBE2Z CGGBP1 LY6G5C FAM120B SMARCE1 TIMM10 CLCN1 AOPEP CDC16 PXK H1-0 ADORA2B UPK3A C1QTNF4 RNF182 PLAAT3 EXOC3 C1QL3 GLIPR1L2 PEX6 LINS1 CCSER2 INPP5B CENPP PGF AKAP10 ENTPD7 C5orf58 GMIP PIGQ FIGNL1 MRPL18 NXPE3 CTSK ACO1 LPAR1 ARL16 LGALS9B FEZ2 STX4 KCNMA1 CDRT15 HLA-DRB5 GCNT2 CAST TP53I11 FMN1 LRRC7 CFD SCRN2 MED22 ECM1 DRC9 POLI HPCAL4 CLCN7 PSTPIP1 DNAJC15 ENC1 ST6GALNAC2 C20orf96 C1orf115 HADHB NPIPB2 RBL2 ZSCAN26 NAPG PRDX6 PCBP3 SLC22A4 HEPHL1 CISD1 WDR18 SIVA1 LMTK1 PTPA FKRP PYGB BMERB1 HYAL3 RCBTB1 CEACAM3 LIMK2 NECTIN2 SPG7 NSA2 SLC6A6 OLFM1 DCTN5 PITPNA CHCHD2 NEK6 NCAPD2 ANGEL2 SMUG1 METTL26 ADAT2 ALKBH1 TAGLN ZC3H3 NBEAL2 FCHO1 PIGN SPTBN5 TREML4 ATP5IF1 RAB11FIP4 VWDE ESR2 SIRPB2 CRYZ PLPP2 KIF16B METTL27 CCDC57 TAF1C PGAM1 CLDN15 ASNS BTNL9 DLG5 PDCD6IP SCAPER FCRL5 RBM44 ZDHHC18 ADISSP LOXHD1 SLC25A13 ROBO3 RPS9 ZNF44 ACO2 SPATC1L RBPMS2 KLHL5 MSH2 HDDC2 SKIC2 INF2 IGHMBP2 GPC5 MRE11 PIK3R4 BRD7 ARL17A LYNX1 VPS28 LRRC23 WDFY2 NOL6 PRR4 MPPE1 XRRA1 AASS VNN1 ANAPC4 ASNSD1 PTTG1IP DDX5 ENGASE AFF4 SEC14L5 NIPAL2 MYBPC3 ORM1 PRKD3 INTS5 MRPL39 TMEM220 PARP10 ATG4B FOXN2 GAA AAMDC AFG2B NSUN4 MAPK8 VPS53 SPDL1 DCLK2 KLHDC4 ALS2 TMEM50A MEFV WASHC1 MAP3K3 HLA-DQB2 BTN3A1 ARMC3 EXOSC6 MMP2 PF4V1 ZDHHC21 SHMT1 TNNT1 RPA2 BLVRA RNASEH2B VPS13C LRRC46 FDFT1 NARF LRPAP1 YIPF5 NAAA SCFD1 QDPR CYP4V2 VASH1 ZNF24 DRG2 GALNT9 TRAF3 RRP12 RBM43 DOK6 GPRC5C SPSB2 PDZD8 ZNF79 PDC NMRK1 TUBB6 SVBP MYCBPAP PMS1 CD151 TAB1 ZNF254 SMIM1 TNFAIP6 BBS2 MTMR3 RSU1 IRAK1BP1 SENP6 REEP1 TYMS UCP2 ENO4 NAPRT TTC3 ANKRD42 C1GALT1 ABCD3 MED15 SLC18A1 FBLN5 FOXRED2 ADPRH MEI1 ZP3 CASQ1 MANEA C1orf174 ANPEP ZNF83 ETV7 ULK4 LRRFIP2 PAM COL26A1 FLYWCH1 PRMT2 HSF2 SLC18B1 KHK XCL1 GSTA1 PDE5A MED28 WDR90 B4GALNT3 NEBL PRR29 CSGALNACT2 SIRAL1 ANAPC13 COPG2 ARL17B ARHGEF7 REELD1 NT5C3B RAP1GAP BCAT1 GSDMB SMTNL1 DMPK PEAK1 PLEKHH2 CCSAP GDPD5 APOBEC3B MDGA1 NT5DC3 TC2N DRICH1 HDHD5 SULT1A2 SLC8B1 NCAPD3 AGAP6 ATG10 LIG3 CRB2 SUPT20H FADS2 ARPC2 SLC26A5 FBXW8 CXCL5 POGLUT3 HLA-DQA1 RPS18 SLC35B4 GNMT FCN1 LRRC32 TRIM66 COL5A3 BIN1 SACK1A PADI2 ALDH9A1 ORMDL3 GBP5 SIGLEC12 PPP1R16A AP1M1 DCXR SLC36A1 PSEN1 ABCC4 RCCD1 GSTM2 PDE8B CWF19L1 CLEC12B S100B MPO ATOH8 METTL2B CTSF PRKD2 CYB5A LPIN1 GCAT SYNE3 CCM2 NCLN ARRDC2 SCGB3A1 DCAF4 CUBN PADI4 CMBL CLEC12A IFT74 PSMB7 TTC12 RAB6A LGALS9 GPD1L TRAF3IP2 PI4KA NCAPG2 BTN3A2 DENND10 ADK CD52 C5 ERCC3 SLC71A2 CFL2 ETFA MAP3K11 SLC5A11 PRUNE2 CCDC122 SEPTIN2 NUP85 IQCN TNNT3 ZNF717 ZNF266 RBMS2 UNC45B EFHB OSGEP ANKH ZNF429 DDO ARL14EP ARIH2 ZNF320 ZBTB1 TMTC4 APOLD1 MFGE8 POLM CDK10 HACD4 SPATA20 ANTXR2 SLC20A1 PIGP FAM228B FBXO3 GRM2 ALDH8A1 GBP3 AMDHD1 FAM3B PARP14 KHNYN VSTM1 NUDT12 ARPIN-AP3S2 USP53 TMEM273 CEACAM21 SH3YL1 MLH3 ABCF2 XRCC3 HTR6 NOL8 ULK3 PPP5C TYW2 ZNF7 SPAG7 SURF6 CTSW SFXN4 MAPK8IP1 CCDC77 NOC3L IRF5 ANKRD34B TMEM150B CBX6 ENPP4 DDX59 NLRP2 ZNF283 INTS10 IMP4 CYBC1 DISC1 HLA-DQB1 KCNIP1 RUFY1 MFN2 ZNF502 LRGUK SCGB1A1 TMEM129 ERP27 ITIH3 GSDMA OIP5 FASTKD1 SEC13 GUCY2C ABCC5 UNC5B VIT CDC7 GRK4 LAMC1 NDUFAF5 TSPAN3 DGKQ GSN VARS2 PRMT6 IL12RB1 PLEC ATP23 AKIP1 THEMIS2 SMAD5 GYPE GCC2 UTP25 NPHP4 RPL8 POLR1B LONP2 MAPDA GNPAT SPIRE2 ADORA1 RPL9 DNAAF11 EXT2 ZNHIT6 SIDT2 MARCO CRHR2 HEBP2 MAPK3 GET1 SRP72 SLC12A7 TMC4 PPM1M KCNK17 MYLK4 OSCP1 MCC SETD9 GNPDA2 SIRAL2 MILR1 BDH2 BEGAIN IRF6 ATP1A4 PTPRN FCRL3 RAD9B CNIH4 POR EIF2AK4 PZP AGA NUP107 ITCH KNSTRN STOX1 COLGALT2 TMEM144 MAP6D1 DSP MS4A14 C6orf62 ITGB3BP SHTN1 SCD5 CCHCR1 MYO16 HEATR3 MICB FAHD1 PDXDC1 NTPCR NOP10 IFT38 HMGN4 SLC44A5 GRIN3B LIMD1 TMEM150C GRIK4 NLN CCDC146 WNT11 ZNF391 AOAH LGALS2 CEP104 HLA-DRB1 CIB1 APIP CCDC134 LTB4R LSG1 DZIP3 LBX2 MRPS7 NDST1 CEP192 SIAH1 ZSWIM7 PARD3B DDX31 VXN MAP3K21 FHL3 CKAP2 NTSR1 UVSSA YWHAZ LCLAT1 ZNF786 POLR1D MAN2C1 NFE2L3 IGFLR1 ZNF718 MRPL21 B3GALT6 WFIKKN1 CCDC40 AFAP1 FAM194C CRIM1 NPHP3 PPIE TBC1D16 CHI3L2 MYH11 ABHD11 HLA-DQA2 MAP3K10 HSD17B13 ATP6V1E2 TUBB2A DHX34 PCGF3 CNN2 SLC22A5 RSPH10B2 NADSYN1 RIN1 PKIA LRRIQ3 CCZ1 GSDMD MPHOSPH6 APTX A4GALT PLA2G4C MYOM2 KLKB1 SAAL1 FBN2 CCDC7 CLN8 WARS1 ZNF561 ACOT4 NBPF3 NFXL1 CCS PNRC2 LIMK1 SLC5A9 OSCAR IFT88 CTC1 RBM6 SLC67A1 PGGHG UPB1 RIPK1 INTS1 TVP23B NSUN2 TSNARE1 BLTP3A MYRIP ZFYVE19 CDA RPS6KA4 TBKBP1 DNAAF5 CAPN15 TRIM26 PKD2L2 ZFP90 SLFN5 TBC1D9B STX2 COG5 GGTA1 CLHC1 ADAT1 CFAP44 CLEC18A PEX11G CRAT MTIF3 SPEG ASPSCR1 FAN1 TBCK PGM5 BAK1 P2RX1 TPRA1 ITGB7 INO80E SAXO2 IQCB1 SNX19 GRHPR SMG5 SLC1A3 DNAH17 FOLR3 WASHC2A DAB1 CCDC167 CASP8 ARHGEF17 HLA-C TRIM24 IFT27 TBC1D2 SAMD12 HTATIP2 FAM177B ACP6 HLA-DOB MMUT PLEKHD1 TPM2 F2RL1 NDUFS5 TXNDC15 MED16 GPR180 TMEM51 SYT9 PAQR6 TOM1 AKR1C1 IVD HELLS ZNF143 VIPAS39 MCM8 JUP DBF4B RNF114 CEP78 ZNG1B DGCR6 ZNF304 UPF3A ZNG1A UGT2B28 P2RX4 COG6 SLC12A1 FAM117B KRT72 NRG1 LSP1 NDUFAF8 SLC23A3 GGCX TAPBPL PROZ TDRKH GALC ZNF600 RPTOR MXRA7 ITIH2 CCZ1B SGCE ANKRD26 RPS26 FN3K CCT8 SULT2B1 PM20D1 IQGAP1 PRPSAP1 ACSL5 RFC4 KRABD5 NUDT2 L3MBTL3 PPA1
